Paper: PMC10216559
Source: Rummagene, which extracts columns of genes from supplementary tables. Genes are given as human symbols even where the study used another organism, and not in the table's order.

Column: biomedicines-11-01389.nxml--Genes
Caption: used for amplification of CCL17, CCL22, TSLP, and IL-31 mRNAs with gene specific primer (**Table 2**)  List of RT-qPCR primer pairsForward (5′-3′)CCL17CCL22TSLPIL-31GAPDH
Genes (5): CCL22, TSLP, IL31, GAPDH, CCL17
